Paper: PMC11505431
Gene lists read by software from the paper's tables and supplementary files (Rummagene). Names were converted to human gene symbols, whatever the organism studied; row order is not kept.

Column: biomedicines-12-02203.nxml-Table_2-Biomarker
Genes (6): UMOD, TNFRSF1B, TNFRSF1A, HAVCR1, FABP1, LCN2
